Paper: PMC13652830
Gene lists read by software from the paper's tables and supplementary files (Rummagene). Names were converted to human gene symbols, whatever the organism studied; row order is not kept.

Column: mmc1.docx-0-Gene
Genes (49): AIFM1 ALS2 ATM ATXN1 ATXN2 ATXN3 ATXN7 CACNA1A CAV3 CHRNE CLCN1 COL6A2 COL6A3 CREBBP DHTKD1 EGR2 EPHB4 FBLN5 FGD4 FXN GARS1 GDAP1 IQSEC2 KCNC3 KMT2C LITAF MED25 MFN2 MORC2 MPZ NAGLU NDRG1 NEFL OPA1 PMP22 POLG PRX PYGM RETREG1 SATB2 SBF1 SBF2 SH3TC2 SPTLC2 TRIO TRPV4 TTN TTR ZFYVE26
